Paper: PMC12375522
Source: Rummagene, which extracts columns of genes from supplementary tables. Genes are given as human symbols even where the study used another organism, and not in the table's order.

Column: 12672_2025_Article_3472.nxml-Table_3-Genes
Genes (10): APC, CDH1, CDKN2A, MLH1, PCDH10, RASSF1, RNF180, RPRM, RUNX3, SFRP2
